Source: Rummagene, which extracts columns of genes from supplementary tables. Genes are given as human symbols even where the study used another organism, and not in the table's order.

Genes (7): RUNX3, EYA4, TAC1, IGFBP3, SST, SEPTIN9, TWIST1
Column: DM2019-2673543.nxml--Methylated_gene
Caption: we summarized the performances of methylated markers for the diagnosis and surveillance of CRC (**Table 1**)  DNA methylation biomarkers in detecting colorectal cancerSEPT9SerumTWIST1PlasmaRUNX3TissueTAC1IGFBP3EYA4StoolSST

Paper: PMC6421784
